Paper: PMC12475117
Gene lists read by software from the paper's tables and supplementary files (Rummagene). Names were converted to human gene symbols, whatever the organism studied; row order is not kept.

Column: 41598_2025_Article_19058.nxml-Table_4-Criterion; 41598_2025_Article_19058.nxml-Table_5-Criterion
Genes (8): C3, C2, C4A, C9, C5, C6, C7, C12orf57
